Paper: PMC10984622 (part 5 of 6)
Gene lists read by software from the paper's tables and supplementary files (Rummagene). Names were converted to human gene symbols, whatever the organism studied; row order is not kept.

Column: pwad038_suppl_supplementary_table_s4.xlsx-P3_Trametinib-Vitro_UP
Genes (2232): A2M, AADAC, AARS1, AASDHPPT, AATF, ABCB8, ABCC3, ABCE1, ABCG2, ABHD14B, ABHD6, ACAT1, ACAT2, ACBD6, ACOT1, ACOT7, ACP5, ACSL1, ACSL3, ACTB, ACTG1, ACTL6A, ACTN4, ACYP1, ADA, ADAM19, ADAMTS14, ADAMTS15, ADAP1, ADARB1, ADAT2, ADGRL1, ADGRL3, ADIPOR1, ADK, ADPGK, ADRM1, AFMID, AGK, AGMAT, AGPAT2, AHCTF1, AHSA1, AIFM1, AIFM2, AIG1, AIMP1, AIRIM, AK2, AK4, AK6, AKR1B10, AKR7A3, AKR7L, ALAS1, ALDH1L2, ALDH3A1, ALDOC, ALG8, ALYREF, ANAPC10, ANAPC13, ANAPC16, ANAPC5, ANAPC7, ANGPT1, ANKRD18A, ANKRD22, ANKRD33, ANKRD39, ANKRD65, ANLN, ANO1, ANP32B, ANP32E, ANXA2, ANXA5, AOAH, AOPEP, AP1AR, AP1S3, AP2S1, AP3B2, AP3S1, APIP, APLN, APOA2, APOBEC3B, APOC1, APOO, APRT, AQP2, AQP3, AQP5, ARAP3, ARC, AREG, ARF1, ARF4, ARFRP1, ARHGAP11A, ARHGAP12, ARHGAP19, ARHGAP4, ARHGAP40, ARHGDIG, ARHGEF39, ARHGEF4, ARL4D, ARMC1, ARMC6, ARPC1A, ARPC1B, ARPC4, ARPP19, ARRDC2, ARTN, ARV1, ASB2, ASB4, ASF1B, ASIC1, ASNS, ASPH, ASPM, ASRGL1, ATAD2, ATAD3A, ATAD3B, ATAD5, ATF4, ATF5, ATG16L1, ATG3, ATG9B, ATIC, ATL2, ATOH7, ATP10A, ATP1B3, ATP5F1C, ATP5F1D, ATP5IF1, ATP5MC1, ATP5MC3, ATP5MF, ATP5MJ, ATP5MK, ATP5PD, ATP5PF, ATP6V0A4, ATP6V0B, ATP6V1E1, ATP8B3, ATRAID, AUNIP, AUP1, AURKA, AURKAIP1, AURKB, AVEN, AXL, B3GLCT, B3GNT7, B4GALT6, BAG2, BAIAP2L1, BANF1, BARD1, BASP1, BAX, BCCIP, BCL2L12, BEAN1, BFSP1, BHLHA9, BHLHE40, BICD1, BICDL1, BIRC5, BLACAT1, BLM, BMP4, BMX, BOLA2B, BOLA3, BOP1, BRCA2, BRD2, BRD7, BRD9, BRI3BP, BRIP1, BRIX1, BRME1, BRMS1, BSG, BTBD16, BTBD19, BTG3, BTN1A1, BUB1, BUB1B, BUB3, BUD13, BUD23, BUD31, BYSL, BZW1, C11orf24, C12orf43, C12orf57, C15orf62, C17orf58, C17orf75, C18orf54, C19orf53, C1QBP, C1orf174, C1orf21, C2orf69, C3orf70, C5orf34, C9orf40, C9orf50, C9orf78, CA2, CA6, CAAP1, CACNA2D4, CACYBP, CADPS, CALB2, CAMK2B, CAMKK1, CAMTA1, CAPN8, CARMIL2, CARS1, CASS4, CAVIN3, CBFB, CBLN1, CBS, CBX3, CC2D1A, CCDC124, CCDC137, CCDC138, CCDC150, CCDC18, CCDC33, CCDC34, CCDC59, CCDC69, CCDC74A, CCDC74B, CCDC85B, CCDC86, CCM2, CCNA2, CCNB1, CCNB1IP1, CCNB2, CCNC, CCND1, CCNE1, CCNE2, CCNH, CCNYL1, CCT2, CCT3, CCT5, CCT6A, CCT7, CCT8, CD109, CD163L1, CD22, CD247, CD320, CD46, CD58, CD6, CD70, CD9, CDC123, CDC20, CDC25A, CDC25C, CDC37, CDC42EP1, CDC45, CDC6, CDC7, CDCA2, CDCA3, CDCA4, CDCA5, CDCA8, CDH11, CDIN1, CDK1, CDK2AP1, CDK5RAP1, CDK7, CDKN2A, CDKN2D, CDKN3, CDR2, CDT1, CEACAM5, CEBPB, CEBPG, CEMIP, CENPA, CENPE, CENPF, CENPH, CENPK, CENPL, CENPM, CENPN, CENPQ, CENPU, CENPV, CENPW, CEP152, CEP20, CEP55, CEP72, CEP78, CEP85, CETN3, CFAP100, CFAP20, CFAP74, CFD, CFL1, CGAS, CGREF1, CHAC1, CHAC2, CHAF1A, CHAF1B, CHCHD10, CHCHD2, CHCHD4, CHCHD6, CHCHD7, CHD1L, CHD4, CHEK1, CHRNA5, CHRNB1, CHST15, CHTOP, CIAO2B, CIB1, CILP2, CIMIP2C, CINP, CIP2A, CISD2, CISD3, CKAP2, CKAP2L, CKB, CKMT1A, CKMT1B, CKS1B, CKS2, CLDN2, CLDND2, CLMB, CLPP, CLSPN, CLYBL, CMC1, CMC2, CMSS1, CMTM6, CMTM7, CNBP, CNIH4, CNOT9, CNTF, CNTNAP3, CNTNAP3B, CNTNAP3C, COA1, COA6, COA7, COASY, COCH, COL14A1, COL6A1, COL9A3, COLGALT2, COMTD1, COPRS, COPS3, COPS7B, COPS8, COQ10B, COQ3, CORIN, CORO1A, CORO1C, CORO2A, CORO2B, CORO6, COX17, COX5A, COX5B, COX6A1, COX6B1, COX6C, COX7A2, COX7B, COX8A, CPAP, CPNE7, CPSF4, CPVL, CR2, CRABP2, CREB3L2, CREM, CRIPT, CRLF3, CSE1L, CSGALNACT1, CSMD3, CSNK2B, CSPG5, CSRP1, CSRP2, CST6, CST7, CTH, CTLA4, CTNNBIP1, CTPS1, CTSC, CTSE, CTSL, CTU2, CUTC, CWC15, CXorf38, CYB5B, CYB5R2, CYC1, CYCS, CYP24A1, CYP27B1, DAP3, DAZAP1, DBF4, DBH, DBI, DCAF13, DCAF15, DCAF4L1, DCBLD2, DCPS, DCTN6, DCUN1D5, DDB2, DDIAS, DDIT4, DDN, DDRGK1, DDX10, DDX11, DDX21, DDX39A, DDX51, DDX55, DDX56, DEK, DEPDC1, DEPDC1B, DEPDC7, DFFB, DGKG, DHCR24, DHCR7, DHFR, DHRS4, DHRS4L2, DHRS7B, DHRS9, DIPK1A, DIS3L, DKC1, DKK1, DLGAP5, DLX1, DLX2, DLX6, DMAC1, DMAC2L, DMRT2, DNA2, DNAAF5, DNAH2, DNAJA2, DNAJA3, DNAJB11, DNAJB6, DNAJC1, DNAJC17, DNAJC2, DNAJC24, DNAJC25, DNAJC8, DNAJC9, DNM1L, DNMT1, DNTTIP2, DONSON, DPF1, DPH2, DPH6, DPM1, DPM2, DPY19L1, DPY30, DPYSL2, DRAP1, DSCC1, DSN1, DTD1, DTL, DTYMK, DUS1L, DUS3L, DUSP2, DUSP5, DUSP6, DUSP7, DUT, DYNC1LI1, DYNC2I2, DYNLL1, DYNLT3, E2F1, E2F2, E2F3, E2F6, E2F7, E2F8, EBNA1BP2, EBP, ECHS1, ECT2, EDAR, EEF1A2, EEF1AKMT2, EEF1E1, EEF2KMT, EEFSEC, EEPD1, EFNB2, EGFL7, EGR2, EGR3, EHBP1L1, EIF1, EIF1AX, EIF2B2, EIF2B3, EIF2B5, EIF2S1, EIF2S2, EIF3B, EIF3I, EIF3J, EIF4A1, EIF4E, EIF4EBP1, EIF4H, EIF5A, EIF5A2, EIF5B, ELAC2, ELF4, ELFN1, ELOC, ELOVL6, EMC7, EMC8, EMC9, EME1, EMG1, EML2, EMP1, EMP3, EN2, ENG, ENO1, ENO2, ENOPH1, ENOSF1, ENTR1, ENY2, EPHA2, EPHA4, EPHB6, EPHX4, EPN3, EPOP, EREG, ERFE, ERG28, ERH, ERMARD, ERRFI1, ESCO2, ESPL1, ETFA, ETV1, ETV4, ETV5, EVA1C, EWSR1, EXO1, EXOSC2, EXOSC3, EXOSC6, EXOSC7, EXOSC8, EXOSC9, EZH2, F12, F3, FA2H, FAAP24, FABP1, FABP5, FADS1, FADS2, FAIM2, FAM111B, FAM133B, FAM162A, FAM169A, FAM171B, FAM184A, FAM216A, FAM241A, FAM43A, FAM81A, FAM89A, FANCB, FANCD2, FANCG, FANCI, FANCL, FARSA, FARSB, FASLG, FASTKD4, FBL, FBLN2, FBP1, FBXL6, FBXO17, FBXO22, FBXO27, FBXO4, FBXO5, FBXO6, FDFT1, FDPS, FDXACB1, FDXR, FEN1, FERMT1, FFAR4, FGD5, FGF19, FGF3, FGFBP1, FH, FHIT, FIBCD1, FIP1L1, FKBP10, FKBP11, FKBP5, FOS, FOSL1, FOXL1, FOXL2, FOXL2NB, FOXM1, FOXO1, FOXP3, FOXRED1, FPGS, FRA10AC1, FRG1, FSCN3, FSTL4, FUBP1, FUNDC2, FUOM, FUS, FUT1, FXN, FXYD5, FZD8, G6PD, GABBR2, GABPB1, GAD1, GADD45A, GADD45GIP1, GAL, GALE, GALNT18, GALNT9, GAPDH, GAS2L3, GATA2, GCNA, GCOM1, GCSH, GEMIN2, GEMIN6, GET1, GFI1, GGH, GHITM, GINM1, GINS2, GINS3, GINS4, GJB2, GJB3, GLA, GLB1L2, GLMN, GLO1, GLRX, GLRX2, GLRX3, GLS, GMDS, GMFG, GMNN, GMPS, GNB1L, GNG4, GNL2, GNL3, GOLGA6A, GOLIM4, GOLT1A, GOLT1B, GOT1, GOT2, GPA33, GPAT3, GPATCH4, GPER1, GPI, GPN3, GPR3, GPR87, GPSM3, GPX1, GRB10, GRIK3, GRIN1, GRIN2C, GRK2, GRPEL1, GRPEL2, GSDMA, GSTO1, GSTO2, GTF2A2, GTF2E2, GTF2F2, GTF2H3, GTF3A, GTPBP3, GTPBP4, GTPBP6, GTSE1, GUCA1B, H2AC12, H2AX, H2AZ1, H2AZ2, H2BC11, H3-3B, H3C11, H3C2, H4C2, H4C3, HAAO, HACD1, HAGH, HAGHL, HARS1, HAS2, HAS3, HAUS1, HAUS2, HAUS6, HAUS8, HAX1, HBEGF, HBQ1, HCN1, HDAC2, HDGFL3, HDHD5, HEBP2, HELLS, HES6, HEXIM1, HEY2, HGH1, HHEX, HIGD1A, HIRIP3, HIVEP3, HJURP, HK1, HLA-A, HM13, HMBS, HMGA1, HMGB1, HMGB2, HMGB3, HMGCR, HMGCS1, HMGCS2, HMGN2, HMGN5, HMGXB4, HMMR, HMOX2, HMX2, HNRNPA1, HNRNPA2B1, HNRNPA3, HNRNPAB, HNRNPC, HNRNPD, HNRNPH3, HNRNPK, HOXA10, HOXA11, HOXA13, HOXA2, HOXA4, HOXA5, HOXA6, HOXA9, HOXB2, HOXB4, HOXB7, HOXB8, HOXB9, HOXC12, HPDL, HPRT1, HR, HRAS, HSD17B12, HSD17B7, HSD3B1, HSF2, HSP90AA1, HSPA12A, HSPA4L, HSPA9, HSPD1, HSPE1, HTRA1, HUS1, HYKK, IAH1, ID2, IDI1, IER3, IER3IP1, IER5, IER5L, IFNAR2, IFNGR2, IGDCC3, IGFBP1, IGFBP4, IGFBP6, IGSF10, IL12A, IL1RAPL1, IL20RA, IL20RB, IL23A, IL27RA, IL2RG, IL33, ILKAP, IMMP1L, IMMT, IMP4, ING1, INHBA, INO80C, INPP1, INPP5D, INSIG1, INTS13, INTS6, IQGAP2, IQGAP3, IRAK2, IRGM, IRS2, ISL2, ITGB1BP1, ITGB3BP, ITM2C, ITPKA, ITPRID2, ITPRIPL1, IZUMO2, JADE1, JAM3, JPT1, JTB, JUNB, KALRN, KAZALD1, KAZN, KCMF1, KCNJ10, KCNJ5, KCNJ9, KCNN4, KCTD15, KCTD5, KCTD6, KDELR2, KDELR3, KGD4, KIAA0040, KIAA1191, KIAA1755, KICS2, KIF11, KIF14, KIF15, KIF18A, KIF18B, KIF20A, KIF20B, KIF21B, KIF22, KIF23, KIF2C, KIF4A, KIF9, KIFC1, KITLG, KLK10, KLK6, KLK7, KLK8, KMT5A, KNOP1, KNSTRN, KNTC1, KPNA2, KPNB1, KRR1, KRT12, KRT18, KRT20, KRT6A, KRT6B, KRT6C, KRT75, KRT79, KRT8, KRTCAP3, KTI12, KYAT1, LACTB2, LAD1, LAIR2, LAPTM5, LARP1B, LAT2, LCK, LDHA, LDHB, LDLR, LEMD1, LENG1, LEO1, LEPR, LEPROTL1, LGALS1, LGALS7, LGALS7B, LGR6, LHFPL2, LHX1, LIF, LIG1, LIG3, LIN9, LIPK, LIPM, LKAAEAR1, LMNB1, LMO4, LMO7, LMOD3, LOC102724594, LONP1, LONRF3, LOXL1, LPAR5, LPXN, LRATD2, LRP2BP, LRP8, LRRC10, LRRC40, LRRC59, LRRCC1, LRRTM1, LRWD1, LSAMP, LSM10, LSM11, LSM2, LSM3, LSM4, LSM5, LTBP3, LTV1, LY6E, LYAR, LYG1, LYL1, LYN, LYRM7, LYSMD2, LYZ, MACROD1, MAD2L1, MAEL, MAFF, MAGOH, MAGOHB, MAK16, MALL, MALSU1, MALT1, MANF, MAOB, MAP2K3, MAP3K6, MAPK12, MAPKAPK5, MAPRE1, MASTL, MBD2, MCCC2, MCEE, MCIDAS, MCM10, MCM3, MCM4, MCM6, MCM7, MCMBP, MCOLN3, MCTP1, MCUB, MCUR1, MDFI, MDH2, MEA1, MED27, MED4, MED8, MELK, MELTF, MESP1, MESP2, METAP2, METRN, METTL1, METTL26, METTL27, METTL5, MFSD2A, MGST1, MGST2, MICALL2, MICB, MID1IP1, MIEN1, MILR1, MIX23, MKI67, MKX, MLKL, MLX, MMAB, MMS22L, MND1, MNS1, MNX1, MOCOS, MOGAT3, MON1A, MORC4, MORF4L2, MPC1, MPDU1, MPHOSPH10, MPHOSPH6, MPP3, MPV17L2, MPZ, MRGBP, MRM1, MRM2, MRPL1, MRPL11, MRPL12, MRPL13, MRPL16, MRPL17, MRPL18, MRPL19, MRPL2, MRPL20, MRPL21, MRPL22, MRPL23, MRPL24, MRPL27, MRPL28, MRPL3, MRPL30, MRPL32, MRPL34, MRPL39, MRPL4, MRPL40, MRPL42, MRPL47, MRPL52, MRPL54, MRPL58, MRPS10, MRPS15, MRPS18B, MRPS18C, MRPS2, MRPS22, MRPS23, MRPS25, MRPS26, MRPS27, MRPS28, MRPS30, MRPS34, MRPS5, MRPS6, MRPS7, MRTO4, MSI2, MSMO1, MST1R, MSX1, MT1A, MTAP, MTBP, MTERF3, MTFMT, MTFR1, MTFR2, MTHFD1L, MTHFD2, MTLN, MTPAP, MTRF1L, MTSS2, MTX2, MUC5AC, MVD, MVK, MYBL1, MYBL2, MYDGF, MYEOV, MYL12A, MYO19, MYT1, MYZAP, MZT1, MZT2B, NAA10, NAA16, NAA20, NAB1, NAB2, NAE1, NANOS1, NANP, NAP1L4, NAPG, NARS1, NASP, NCAPG, NCAPG2, NCAPH, NCAPH2, NCBP2, NCCRP1, NCEH1, NCR3LG1, NDC80, NDST2, NDUFA1, NDUFA12, NDUFA3, NDUFA9, NDUFAF2, NDUFAF3, NDUFAF4, NDUFAF6, NDUFAF7, NDUFAF8, NDUFB1, NDUFB10, NDUFB4, NDUFB6, NDUFB8, NDUFB9, NDUFC1, NDUFS2, NDUFS3, NDUFS5, NDUFS6, NDUFV2, NDUFV3, NEDD8, NEIL3, NEK2, NEK3, NEK5, NELFE, NES, NFE2L2, NFKBIB, NGEF, NGFR, NIP7, NIPAL4, NKAP, NKD2, NKRF, NLRC4, NME1, NOC2L, NOC3L, NOCT, NOD2, NOL10, NOL7, NOLC1, NOM1, NOP10, NOP16, NOP56, NOP58, NOPCHAP1, NOS3, NPAS2, NPC1L1, NPM1, NPM3, NPW, NQO1, NQO2, NR1D1, NR2C2AP, NR4A1, NR4A2, NRARP, NRG2, NRGN, NRM, NRP1, NSDHL, NSMAF, NSRP1, NSUN2, NSUN5, NT5C, NT5DC1, NT5DC2, NT5DC4, NT5M, NTAN1, NTAQ1, NTHL1, NTMT1, NTSR1, NUCB2, NUCKS1, NUCLEOLIN, NUDC, NUDT1, NUDT15, NUDT19, NUDT5, NUDT8, NUF2, NUP210, NUP35, NUP58, NUP62CL, NUP93, NUSAP1, NXPH3, OAS1, OASL, OAT, OAZ1, OBSCN, ODF2, OGFOD1, OLFM1, ONECUT3, OPLAH, ORC6, OSBP2, OSBPL10, OSGIN2, OSR1, OTUB2, OTUD6B, P2RX6, P3H3, PA2G4, PABIR2, PABPC4, PABPN1, PADI1, PADI3, PAF1, PAICS, PAIP2, PAK1IP1, PAK6, PALD1, PAQR4, PARK7, PARL, PARP2, PARVB, PAX6, PAX7, PAXX, PBDC1, PBK, PBX3, PBX4, PCBD1, PCGF6, PCID2, PCK1, PCLAF, PCNA, PCOLCE2, PCSK9, PDAP1, PDCD10, PDCD2L, PDCD5, PDCD6, PDCL3, PDE4B, PDE6D, PDE7A, PDE8B, PDE9A, PDHA1, PDHB, PDIA5, PDK1, PDK3, PDLIM7, PDSS1, PEA15, PEG10, PELO, PEMT, PERM1, PES1, PFDN1, PFDN2, PFDN4, PFDN6, PFKP, PFN1, PGAM1, PGF, PGK1, PGP, PHACTR3, PHB1, PHB2, PHC2, PHF19, PHF5A, PHF7, PHLDA1, PHLDA2, PHTF2, PI4K2B, PIF1, PIGL, PIGW, PIH1D1, PIK3AP1, PIM1, PIMREG, PIP4P2, PIR, PIWIL1, PKM, PKMYT1, PKN3, PLA2G12A, PLA2G2C, PLAAT3, PLAC1, PLAUR, PLCG2, PLCXD1, PLD6, PLEK2, PLEKHA4, PLEKHN1, PLEKHO2, PLIN2, PLIN4, PLK1, PLK3, PLK4, PLLP, PLOD2, PLOD3, PLP2, PLPP2, PLXND1, PMAIP1, PMEPA1, PMPCA, PMVK, PNLIPRP2, PNMT, PNN, PNO1, PNP, PNPT1, POC1A, PODNL1, POGLUT3, POLA2, POLD2, POLD3, POLE2, POLE4, POLQ, POLR1G, POLR1H, POLR2C, POLR2D, POLR2E, POLR2F, POLR2H, POLR2I, POLR2J, POLR2K, POLR3F, POLR3G, POLR3GL, POLR3K, POMP, PON3, POP1, POP7, POPDC3, POU4F1, POU5F1B, PPARG, PPARGC1A, PPAT, PPHLN1, PPIA, PPIB, PPIF, PPIG, PPIH, PPIL1, PPIL4, PPM1G, PPP1CA, PPP1R14B, PPP1R1B, PPP1R36, PPP2CA, PPP2R2C, PPP2R5C, PPP3CB, PPP3R1, PPP5C, PPP6C, PPT2, PRAG1, PRDM8, PRDX2, PRDX4, PRDX6, PRELID3A, PRF1, PRIM1, PRIM2, PRMT1, PRMT3, PROCR, PRPF38B, PRPS1, PRPS2, PRR11, PRR7, PRSS1, PRSS12, PRSS2, PRSS33, PRTFDC1, PRTG, PSAT1, PSIP1, PSMA1, PSMA3, PSMA4, PSMA5, PSMA7, PSMB1, PSMB2, PSMB3, PSMB6, PSMC3, PSMC3IP, PSMC4, PSMC5, PSMD1, PSMD11, PSMD12, PSMD13, PSMD14, PSMD3, PSMD6, PSMD8, PSME3IP1, PSMG3, PSPH, PSRC1, PTCH1, PTGES, PTGES2, PTGES3, PTMA, PTP4A2, PTP4A3, PTPN2, PTPRE, PTRH2, PTS, PTTG1, PUM3, PUS1, PUSL1, PYCR2, PYM1, PYROXD1, QSOX2, QTGAL, RAB12, RAB38, RAB7A, RABAC1, RABEPK, RABGGTA, RABL6, RAC1, RAD18, RAD21, RAD23A, RAD51AP1, RAD51C, RAD54L, RADX, RAE1, RAN, RANBP1, RANGAP1, RAPGEF3, RAPGEF5, RASA2, RASA3, RASGRF1, RASSF3, RBBP8, RBFA, RBL1, RBM17, RBM28, RBMX2, RBP1, RBP2, RBP4, RBP7, RCC1, RCCD1, RCL1, RCN2, RDH10, RDH11, RDH12, RDM1, RDX, RECK, RECQL4, REEP2, REEP4, RELL1, RELL2, RELT, REN, REXO2, REXO5, RFC2, RFC3, RFC4, RFC5, RGS14, RGS16, RGS19, RHBDL3, RHEB, RHEBL1, RHNO1, RHOD, RIBC2, RIDA, RIN1, RINL, RIOK1, RIPPLY1, RIPPLY3, RLBP1, RLIG1, RMDN2, RNASEH1, RNASEH2A, RNASEH2B, RND2, RNF125, RNF126, RNF157, RNGTT, RNPS1, ROR1, RP9, RPA3, RPF2, RPGR, RPL22L1, RPL26L1, RPL36AL, RPL7L1, RPP25, RPP40, RPS19BP1, RPS26, RPS27L, RPS6KL1, RRM2, RRP1, RRP15, RRP36, RRP7A, RRP9, RRS1, RSL1D1, RSL24D1, RSRC2, RTN4R, RUFY2, RUMY1, RUMY2, RUMY3, RUMY4, RUVBL1, RUVBL2, RWDD1, RWDD2B, S100A11, S100A13, S100A14, S100A16, S100A2, S100A3, S100A4, S100A6, S100P, S1PR2, SAAL1, SACK1D, SAE1, SALL4, SAMD1, SAP30, SAPCD2, SAR1B, SASS6, SAT1, SBSPON, SC5D, SCARB1, SCCPDH, SCD, SCG2, SCML2, SCN5A, SCNN1G, SDAD1, SDC3, SDHA, SDHAF3, SDHB, SDHD, SDR16C5, SEC11C, SEC13, SEC14L4, SEC61G, SEH1L, SELENOK, SELENOW, SEM1, SEMA6B, SEMA6D, SERP2, SERPINA1, SERPINB8, SERPIND1, SERPINE1, SERPINE2, SERPINF1, SERPINI1, SERTAD1, SET, SFN, SFPQ, SFR1, SFT2D1, SFXN1, SGO1, SGO2, SGTA, SH2B3, SH2D2A, SH2D4A, SH2D5, SH3BP1, SH3KBP1, SH3TC1, SHB, SHC1, SHC3, SHCBP1, SHMT2, SIGMAR1, SIVA1, SIX1, SIX2, SIX4, SKA1, SKA2, SKA3, SKAP1, SLBP, SLC16A3, SLC16A5, SLC17A9, SLC1A5, SLC1A7, SLC20A1, SLC25A1, SLC25A10, SLC25A33, SLC25A39, SLC25A4, SLC25A5, SLC26A9, SLC27A5, SLC2A1, SLC2A13, SLC30A10, SLC30A3, SLC35D3, SLC35E4, SLC35F2, SLC35G2, SLC37A4, SLC38A2, SLC38A5, SLC39A8, SLC3A2, SLC43A1, SLC45A3, SLC4A11, SLC50A1, SLC52A2, SLC5A6, SLC5A8, SLC68A1, SLC7A1, SLC7A11, SLC7A4, SLC7A5, SLC9A3, SLCO2B1, SLCO4A1, SLIRP, SMARCB1, SMC2, SMC3, SMC4, SMCO4, SMG9, SMIM10, SMIM3, SMIM7, SMN1, SMN2, SMNDC1, SMS, SMYD2, SMYD3, SMYD5, SNCG, SNED1, SNORC, SNRNP25, SNRNP27, SNRPA, SNRPA1, SNRPB, SNRPB2, SNRPC, SNRPD1, SNRPD2, SNRPF, SNRPG, SNTB1, SNTB2, SNX10, SNX25, SNX5, SNX9, SOAT1, SOD1, SOWAHC, SOWAHD, SOX1, SOX8, SPAG5, SPATA13, SPC24, SPC25, SPCS1, SPDL1, SPHK1, SPINK4, SPMIP5, SPN, SPRED1, SPRED2, SPRY4, SPRYD7, SQLE, SQOR, SRA1, SREBF1, SREBF2, SRP14, SRPRA, SRPRB, SRPX2, SRSF1, SRSF10, SRSF2, SRSF3, SRSF4, SRSF7, SS18, SSB, SSBP1, SSRP1, ST3GAL1, ST3GAL4, ST3GAL6, ST7, STAM, STARD4, STC2, STIP1, STMN3, STN1, STOM, STOML2, STON2, STRA6, STRIP2, STT3B, SUGCT, SUGT1, SULF2, SUMO2, SURF2, SUV39H1, SVIP, SYN1, SYT12, TACC3, TACO1, TACSTD2, TAF12, TAF15, TAF1B, TAF1D, TARS1, TATDN3, TBC1D31, TBCA, TBL3, TBX10, TCEAL3, TCERG1, TCF19, TCF7L2, TCOF1, TEDC1, TEDC2, TERF1, TESC, TEX30, TFAP4, TFB1M, TFDP1, TFF2, TFR2, TGFB1, TGFBI, TGM2, TH, THAP4, THEM4, THOC2, THOC3, THOC5, THOC7, THOP1, THSD1, THUMPD2, TICRR, TIMM10, TIMM17A, TIMM21, TIMM23, TIMM44, TIMM50, TIMP1, TINAGL1, TIPIN, TK1, TKT, TLDC2, TLR4, TLX1, TM4SF1, TM4SF18, TM4SF5, TMA16, TMA7, TMC7, TMCO6, TMEM109, TMEM126B, TMEM138, TMEM141, TMEM145, TMEM14B, TMEM158, TMEM17, TMEM213, TMEM237, TMEM52, TMEM68, TMEM70, TMEM97, TMPO, TMPRSS4, TMSB10, TMSB4X, TMT1B, TMX2, TNC, TNFRSF10A, TNFRSF10B, TNFRSF10D, TNFRSF11B, TNFRSF12A, TNFRSF1B, TNFSF9, TNNT1, TNS4, TOB1, TOMM22, TOMM34, TOMM40, TOP1MT, TOP2A, TPBGL, TPI1, TPK1, TPM2, TPM3, TPM4, TPX2, TRA2A, TRA2B, TRABD2A, TRAF5, TRAP1, TRIB2, TRIB3, TRIM15, TRIM28, TRIM47, TRIM59, TRIM65, TRIM7, TRIOBP, TRIP10, TRIP13, TRMT11, TRMT112, TRMT6, TRNP1, TROAP, TRPM2, TRPM8, TRPV6, TSC22D1, TSEN15, TSEN2, TSFM, TSLIG1, TSPYL2, TST, TTC39B, TTF2, TTK, TTPA, TUBA1B, TUBA4A, TUBB, TUBB4B, TUBB6, TUBG1, TUBGCP3, TUBGCP5, TUFM, TWNK, TXN, TXNDC17, TXNL4A, TYMS, U2AF1, U2SURP, UBA2, UBA5, UBALD2, UBASH3B, UBB, UBE2C, UBE2I, UBE2J1, UBE2M, UBE2N, UBE2S, UBE2T, UBE2V2, UBL4A, UBR7, UBXN10, UBXN8, UCHL1, UCHL5, UFD1, UFSP1, UGGT2, UHRF1, UNC93A, UPP1, UQCC1, UQCC2, UQCC3, UQCC5, UQCC6, UQCR10, UQCR11, UQCRC1, UQCRH, UQCRHL, UQCRQ, UROS, USE1, USP1, USP16, USP39, UTP11, UTP15, UTP18, UTP20, UTP4, VAPA, VAT1L, VBP1, VDAC1, VDAC2, VDAC3, VEGFD, VGF, VKORC1, VLDLR, VMA21, VRK1, VSNL1, WARS1, WDR12, WDR36, WDR4, WDR43, WDR46, WDR62, WDR74, WDR75, WDR76, WFDC2, WFS1, WIPF3, WRAP73, WSB2, XPOT, XRCC2, XTBD1, YARS1, YARS2, YBX1, YBX3, YEATS4, YRDC, YWHAE, YWHAH, ZC3H12D, ZC3H15, ZC3HAV1L, ZCCHC12, ZCCHC17, ZCCHC4, ZCRB1, ZDHHC18, ZFPM2, ZG16B, ZGRF1, ZHX1-C8orf76, ZIC5, ZMYND19, ZNF114, ZNF121, ZNF165, ZNF367, ZNF423, ZNF511, ZNF519, ZNF584, ZNF589, ZNF639, ZNF695, ZNF706, ZNG1A, ZNG1B, ZNG1F, ZNHIT3, ZWINT
